Paper: PMC9136060
Gene lists read by software from the paper's tables and supplementary files (Rummagene). Names were converted to human gene symbols, whatever the organism studied; row order is not kept.

Column: fimmu-13-814019.nxml--Protein
Caption: additionally included. The expression patterns of the different cell types have been summarized in **Table 4**  Surface markers on various cell cultures1ITGA1ITGA2ITGA5ITGA6ITGB1CDH1KRTEGFR/ERBB1ERBB2ERBB3HLA-ABCHLA-GVIMCD73
Genes (11): CDH1, ERBB2, ERBB3, HLA-G, ITGA1, ITGA2, ITGA5, ITGA6, ITGB1, NT5E, VIM
